Paper: PMC10314926 (part 3 of 4)
Gene lists read by software from the paper's tables and supplementary files (Rummagene). Names were converted to human gene symbols, whatever the organism studied; row order is not kept.

Column: 41420_2023_1521_MOESM11_ESM.xlsx-down_SW1990-SH_vs_SW1990-NC-Unnamed_20
Caption: It has been confirmed that enhanced mRNA transcription is positively correlated with NSUN**2**  Supplementary Table2
Genes (2082): AAMP, AARS1, AARS2, AASS, AATF, ABAT, ABCA10, ABCA13, ABCA4, ABCB1, ABCB6, ABCB8, ABCB9, ABCC11, ABCC8, ABCF2, ABCG1, ABHD14A, ABHD6, ABLIM3, ABO, ABRACL, ACACA, ACER2, ACOT1, ACRBP, ACSL5, ACSM3, ACSS1, ACTA2, ACVR1, ACVRL1, ADAM28, ADAM32, ADAMTS10, ADAMTS15, ADAMTS4, ADAMTS6, ADAMTS8, ADAMTSL5, ADAP1, ADAP2, ADARB2, ADCY2, ADD2, ADGRB1, ADGRB2, ADGRG2, ADGRG5, ADGRL1, ADGRL4, ADM2, ADORA2A, ADPRH, ADPRS, ADRA2C, ADRB1, ADRB2, ADTRP, AFG1L, AFG2B, AGAP9, AGFG2, AGK, AGMAT, AGPAT3, AIFM2, AIG1, AJAP1, AKAP6, AKNA, AKR1B10, AKR7A2, AKR7A3, AKT3, ALB, ALDH16A1, ALDH1A3, ALDH3A1, ALDH3A2, ALDH4A1, ALG12, ALKBH8, ALOX12, ALPK2, ALYREF, AMACR, AMD1, AMIGO1, AMMECR1, AMPD3, AMZ1, ANGEL1, ANK1, ANK3, ANKDD1A, ANKMY1, ANKRD13D, ANKRD16, ANKRD31, ANKRD39, ANKS6, ANO3, ANO4, ANO7, ANOS1, AOC3, AOX1, AP2A2, AP5Z1, APC2, APOB, APOBEC3F, APOL1, APOL6, APRT, AQP7, ARAP2, ARAP3, ARC, AREG, ARFGAP2, ARG2, ARHGAP11A, ARHGAP23, ARHGAP26, ARHGAP28, ARHGAP33, ARHGAP39, ARHGAP4, ARHGAP6, ARHGAP8, ARHGEF19, ARHGEF39, ARHGEF40, ARHGEF6, ARHGEF9, ARID5A, ARL4D, ARL6IP6, ARL8A, ARL9, ARMC2, ARMC5, ARMC7, ARNT2, ARSA, ARSD, ARSJ, ARSL, ASNS, ASPG, ASRGL1, ASTN2, ATAD3A, ATAD3C, ATF5, ATG5, ATG7, ATG9B, ATP10D, ATP11C, ATP13A2, ATP13A4, ATP2A1, ATP2A3, ATP6V0A2, ATP6V0E2, ATP6V1C2, ATP7B, ATP8B3, AVIL, AXDND1, AXIN1, B3GAT3, B3GNT3, B4GALNT1, B4GALT6, BABAM1, BACH2, BAIAP2L2, BAIAP3, BARD1, BARX1, BAX, BBLN, BBOF1, BBS1, BBS5, BCAM, BCAS4, BCAT1, BCL2L1, BCL6B, BCS1L, BDH1, BDNF, BEND6, BEST4, BET1L, BICRA, BIK, BIRC5, BLVRA, BMF, BOP1, BORCS6, BPIFB4, BRICD5, BRSK2, BSCL2, BTN2A2, BTN3A1, BTNL9, C10orf62, C12orf75, C13orf46, C19orf33, C19orf47, C1QL4, C1QTNF1, C1orf116, C1orf122, C1orf167, C1orf174, C1orf198, C1orf21, C1orf74, C2CD4C, C2orf72, C2orf76, C2orf81, C3orf18, C4B, C4BPA, C4orf50, C6orf58, C7orf25, C9orf43, CA10, CA11, CA13, CABLES2, CACFD1, CACHD1, CACNA1B, CACNA1D, CACNA1F, CACNA1G, CACNB3, CACNG3, CACTIN, CAGE1, CALHM3, CALM3, CALML4, CAMK2A, CAMSAP3, CAPN11, CAPN5, CARD9, CARF, CARM1, CARMIL2, CARNS1, CASKIN1, CASP9, CASTOR2, CASZ1, CATSPERE, CATSPERG, CBARP, CBS, CBX8, CC2D1A, CC2D1B, CCDC134, CCDC136, CCDC142, CCDC148, CCDC180, CCDC181, CCDC183, CCDC186, CCDC188, CCDC22, CCDC30, CCDC33, CCDC57, CCDC61, CCDC7, CCDC73, CCDC85B, CCDC87, CCDC88B, CCDC88C, CCDC9, CCN1, CCN3, CCND2, CCNI2, CCNQ, CCT6B, CD163L1, CD177, CD22, CD2BP2, CD36, CD53, CD70, CD74, CDC123, CDC42BPB, CDH12, CDH24, CDH3, CDHR4, CDK14, CDK5R2, CDKN1A, CDKN2AIP, CDKN2D, CEACAM16, CEACAM19, CEBPA, CECR2, CEL, CELF4, CELF5, CENPA, CENPB, CENPO, CENPP, CEP250, CEP295NL, CEP85L, CERS4, CES3, CFAP184, CFAP251, CFAP410, CFAP418, CFAP43, CFAP45, CFAP54, CFAP58, CFAP68, CFAP70, CFAP73, CFAP97D1, CFP, CGAS, CGNL1, CHD5, CHFR, CHORDC1, CHPF, CHPF2, CHRNA3, CHRNA4, CHRNA5, CHRNB4, CHST13, CIAO3, CIB2, CIBAR1, CIC, CIITA, CILP2, CIMAP2, CITED4, CKMT1A, CLBA1, CLCC1, CLCN4, CLCN6, CLCNKA, CLCNKB, CLDN23, CLDN7, CLDND2, CLIC3, CLIC6, CLIP4, CMKLR2, CNBD2, CNFN, CNGB1, CNTNAP3, COG8, COL13A1, COL17A1, COL26A1, COL27A1, COL4A3, COL5A1, COL5A3, COL6A2, COL8A2, COMMD5, COMP, COPS9, COQ7, COX6B1, CP, CPA4, CPAMD8, CPED1, CPLX1, CPQ, CPT1C, CPTP, CPZ, CRACR2B, CRB2, CRELD1, CRIP1, CRK, CROCC, CROCC2, CRTC1, CRYBG2, CSF1, CSF1R, CSK, CSKMT, CSMD3, CSNK1G2, CSPG5, CT45A3, CTAGE6, CTCFL, CTDP1, CTNND2, CTNS, CTSD, CTU1, CTU2, CTXN1, CUEDC1, CUTC, CXCL2, CXXC1, CYB561A3, CYB561D2, CYP20A1, CYP2C18, CYP2E1, CYP46A1, CYP51A1, CYREN, DAB2IP, DAPK3, DBNDD2, DBNL, DCAF11, DCDC1, DCN, DCPS, DCUN1D3, DCXR, DDRGK1, DDX39A, DDX60, DENND1B, DENND2B, DENND2C, DEPDC5, DGAT1, DGCR6L, DGKE, DGKI, DGKQ, DGLUCY, DHRS4, DHRS7, DHX34, DISC1, DISP1, DISP2, DLC1, DLG2, DLK2, DLL3, DLL4, DLX3, DMRTA2, DNAAF4, DNAH10, DNAH12, DNAH3, DNAH6, DNAH7, DNAH8, DNAJB14, DNAJC25, DNAJC30, DNAL4, DNM1, DNM3, DNMT3B, DNPH1, DOCK10, DOCK11, DOCK2, DOCK8, DOHH, DOK4, DOK7, DOLK, DPM2, DPYD, DRAXIN, DRC10, DRC9, DRGX, DRP2, DSC3, DSCAM, DSCAML1, DTX2, DTX3, DTX4, DUOX1, DUOX2, DUSP22, DUSP6, DUSP7, DUSP9, DYNLL2, DYRK2, DYSF, ECM2, ECSIT, EDA, EDN1, EEF1AKMT1, EFCAB11, EFCAB6, EFEMP2, EFHB, EFHD1, EFNA5, EFNB1, EFR3B, EGR2, EHD2, EIF5A2, EIPR1, ELAVL1, ELFN1, ELFN2, ELMOD3, ELN, ELOVL3, EMG1, EMILIN2, EMP3, ENDOU, ENKD1, ENOSF1, ENOX1, ENTPD5, ENTPD6, EOLA2, EPB41L1, EPB41L5, EPHA5, EPHB2, EPHX1, EPS15L1, EPS8L3, ERAP2, ERFE, ESPN, ESPNL, ETNK2, EVA1A, EXOC3L4, EXOC6, EYS, EZH2, F10, F2R, F8, FAAP100, FABP5, FADS2, FAM110A, FAM114A2, FAM117A, FAM120C, FAM124A, FAM171A2, FAM174B, FAM177B, FAM178B, FAM220A, FAM221A, FAM222A, FAM234A, FAM241B, FAM53A, FAM53B, FAM86B1, FAM89B, FAM9B, FANK1, FAR2, FASN, FBLIM1, FBLN2, FBRSL1, FBXL17, FBXL22, FBXO32, FBXW7, FCHO1, FDXR, FGD1, FGD3, FGFR4, FGFRL1, FGR, FHAD1, FHDC1, FHL1, FHOD3, FIGN, FIZ1, FJX1, FKBP10, FKBP2, FKRP, FLAD1, FLVCR2, FLYWCH1, FMNL3, FNDC7, FOSL1, FOXD1, FOXD4, FOXE1, FOXL2, FOXP2, FOXP4, FRAS1, FRMD4A, FRMD4B, FSD1, FST, FUCA2, FUOM, FUT1, FUT7, FXYD3, FZD1, FZD10, FZD2, FZD3, FZD7, FZD9, GAA, GABARAP, GABBR2, GAD1, GADD45A, GAGE12G, GAL, GALNS, GALNT12, GALNT15, GALNT16, GALNT3, GAMT, GANC, GAREM2, GARRE1, GAS2L1, GAS6, GATA2, GATA6, GATD3, GBA2, GBP3, GCAT, GCDH, GCGR, GCLM, GCNT1, GCNT3, GDF11, GDPD1, GDPD3, GDPGP1, GET4, GFI1, GFOD1, GFPT1, GGNBP2, GGPS1, GGT1, GHDC, GIPC1, GIPR, GIT1, GJA3, GJB5, GLB1L2, GLI2, GLP2R, GLRX5, GLS2, GM2A, GNA15, GNAL, GNAZ, GNB1L, GNMT, GOLGA6L9, GOLGA8O, GOLGA8R, GPATCH3, GPC1, GPC2, GPLD1, GPR151, GPR176, GPR3, GPR61, GPRC5B, GPSM1, GPT2, GRAMD2A, GRAMD4, GRAP, GRAPL, GRHL1, GRID1, GRIP1, GRIP2, GRK1, GRK3, GRK4, GRK6, GRM1, GSN, GSR, GSTM2, GSTO2, GSTZ1, GTF2H5, GTF2IRD2, GTPBP3, GYG1, H1-1, H2AC4, H2BC12L, H2BC14, H2BK1, H4C11, HABP4, HACL2, HAS3, HAUS7, HAVCR1, HBEGF, HDAC11, HDHD3, HEATR4, HEBP2, HECW2, HEMK2, HERC5, HES6, HEY1, HFE, HGH1, HHAT, HIC1, HIGD1A, HIRA, HKDC1, HMCN1, HMGCS1, HMX3, HNF1A, HNF4A, HNF4G, HOXA11, HOXA3, HOXA4, HOXA7, HOXB4, HOXB5, HOXC8, HOXD3, HPD, HPF1, HRAS, HSD11B2, HSD17B7, HSD3B2, HSPA2, HSPA5, HSPA6, HSPBP1, HTR1D, HTRA1, HTRA3, HUNK, HYAL1, HYAL3, IBA57, ICA1L, ICAM3, ICOSLG, IDH1, IDNK, IDO2, IDUA, IER5, IFFO1, IFFO2, IFI30, IFIT1, IFNLR1, IFT74, IGFBP1, IGFLR1, IGFN1, IGSF1, IGSF11, IGSF8, IKBKG, IL17RA, IL17REL, IL2RB, IMP4, INA, INAFM1, INAFM2, ING1, INHBE, INO80B, INPP4A, INPP4B, INPP5A, INPP5D, INPP5E, INPP5K, INSIG1, INTS11, IPO11, IPO13, IQCJ-SCHIP1, IQSEC2, IQUB, IRAK1BP1, IRF2BP1, IRS1, ISL1, ISM2, ISY1, ITGA10, ITGA2B, ITGA7, ITGB8, ITPK1, JAG1, JAKMIP3, JMJD7-PLA2G4B, JOSD2, JPH2, JPH3, KALRN, KANK3, KANK4, KATNA1, KATNAL2, KAZALD1, KAZN, KBTBD3, KCNC3, KCND3, KCNG3, KCNH4, KCNH5, KCNIP2, KCNIP3, KCNJ15, KCNK15, KCNMB4, KCNS3, KCNU1, KCTD17, KCTD6, KDM4D, KDM7A, KEAP1, KHDC1, KIAA0753, KIAA0930, KIAA1549L, KIAA1614, KIF17, KIF18B, KIF21B, KIF26B, KIF2C, KIF4B, KIF9, KLC3, KLC4, KLF16, KLF2, KLF8, KLHDC7B, KLHDC8B, KLHL15, KLHL21, KLHL25, KLHL30, KLHL31, KLHL36, KLLN, KLRD1, KMT5C, KNDC1, KPNA7, KPTN, KRABD3, KRCC1, KREMEN2, KRT81, KRT83, KRT86, KRT9, KYAT1, L3MBTL3, LAD1, LAMA2, LAMA4, LAMC2, LAPTM5, LARGE2, LASP1NB, LAT2, LBX2, LCNL1, LDLRAD4, LEKR1, LGI3, LGR6, LHPP, LHX2, LHX4, LHX6, LIPH, LLPH, LMF1, LMTK3, LNP1, LOC102723996, LOC102724023, LOC102724159, LOC102724560, LONRF2, LPAR2, LPIN1, LPL, LPXN, LRATD2, LRFN3, LRP3, LRP8, LRRC1, LRRC14, LRRC2, LRRC20, LRRC27, LRRC32, LRRC37A3, LRRC39, LRRC45, LRRC47, LRRC49, LRRC56, LRRC73, LRRC75A, LRRC75B, LRRC8B, LRRC8E, LRRN4, LRTM3, LSM4, LSMEM2, LTBP2, LTBP4, LTF, LTK, LTO1, LURAP1L, LY6E, LYG1, LYN, LYNX1, LYPD6B, LYPD8, LYPLA2, LYRM4, LYSMD2, LYSMD4, LZTR1, LZTS3, MAB21L4, MAD2L1BP, MAEA, MAG, MAGI2, MAL2, MAMDC2, MAMDC4, MAN1C1, MAN2B1, MANEAL, MANSC1, MAP1A, MAP1LC3A, MAP3K10, MAP3K13, MAP3K15, MAP3K5, MAP4K1, MAPK10, MAPK13, MAPK8IP1, MAPT, MARCHF1, MARCHF10, MARCHF9, MASP1, MAST3, MAST4, MBD3, MBOAT7, MBP, MCAT, MCC, MCIDAS, MCRIP1, MCRS1, MCTP1, MDGA1, ME2, MED12L, MED26, MED27, MEIS3, MELTF, MESD, MESP2, METRNL, METTL21A, MEX3A, MEX3B, MFGE8, MGAT5B, MGMT, MIB2, MICAL1, MICALL1, MICB, MIEF2, MIER3, MIMS2, MISO1, MKS1, MKX, MLC1, MLLT6, MLXIPL, MMP24, MNX1, MOB2, MORN1, MORN4, MOSPD3, MPND, MPP2, MPP4, MPV17L2, MROH7, MRPL12, MRPL23, MRPL34, MRPL52, MRPS17, MRPS28, MS4A7, MSI1, MSMO1, MSRB3, MSX1, MSX2, MTARC1, MUC12, MUC17, MUC5B, MUL1, MUTYH, MVD, MX1, MXD4, MYH10, MYH14, MYH3, MYL5, MYLIP, MYO15A, MYO7B, MYOM3, MYT1, MYT1L, NAA10, NABP2, NALCN, NALF1, NANOS1, NARS2, NAT1, NAT14, NAT16, NATD1, NBPF11, NBPF3, NBPF6, NDOR1, NDRG1, NDRG4, NDUFC2, NDUFS7, NECAB2, NECTIN1, NECTIN2, NEGR1, NEK5, NEURL1, NEUROG2, NFATC1, NFE2, NFKBIE, NIBAN1, NINJ1, NINL, NKX2-1, NKX3-2, NLE1, NLRC5, NLRX1, NME2, NMNAT1, NMNAT3, NNMT, NOD2, NOL4L, NOL6, NOP2, NOS1AP, NOS2, NOS3, NOSIP, NOTCH2NLA, NOTUM, NOVA2, NOXA1, NPHS1, NPIPB6, NPIPB9, NPL, NPR2, NPRL3, NPTXR, NRG1, NRG2, NRGN, NRK, NRP1, NRXN3, NSDHL, NSMCE3, NT5DC3, NT5M, NTN1, NTSR1, NUAK2, NUBP2, NUCB1, NUCB2, NUDT17, NUDT18, NUFIP1, NUMBL, NUPR1, NUTM2A, NUTM2G, NXPH3, OAS2, OASL, OCA2, OCLN, ODAD4, OGFOD3, OLFML2B, ONECUT3, OOSP3, OPLAH, OPRL1, ORAI2, ORMDL3, OSGIN1, OSR2, OTUB2, OTUD1, OVCH1, OXCT2, OXTR, P2RX5, P2RX6, P2RY6, P3H3, PABPC1L, PADI3, PAFAH2, PAGR1, PALM, PALM2AKAP2, PALM3, PAMR1, PANX2, PARP10, PAX5, PAXX, PBDC1, PBLD, PCBP3, PCBP4, PCDH7, PCDHB15, PCDHGA1, PCDHGB7, PCGF3, PCLO, PCOLCE, PCSK1, PCYT2, PDCD2, PDE4B, PDE5A, PDE6D, PDE7B, PDGFRA, PDLIM2, PDP1, PDSS1, PDZD9, PDZK1, PEG10, PELI3, PELP1, PEX11A, PEX12, PEX6, PFKFB1, PFKFB3, PGAP3, PGBD4, PGBD5, PGGHG, PHACTR3, PHETA1, PHEX, PHF21B, PHF7, PHGDH, PHLDA3, PHLDB1, PHLDB3, PHYHIP, PI16, PIK3C2G, PILRA, PIM2, PIMREG, PIN1, PIP4P2, PISD, PITX1, PITX2, PJA1, PKD2, PKIB, PKIG, PKN3, PKP2, PLA2G3, PLA2G4A, PLA2R1, PLAT, PLB1, PLBD1, PLCB2, PLCD1, PLCG2, PLCH2, PLD2, PLEKHA4, PLEKHF1, PLEKHG1, PLEKHG3, PLEKHG5, PLEKHH1, PLEKHH2, PLEKHO1, PLEKHO2, PLPP3, PLPP6, PLPP7, PLPPR2, PLS1, PLXNA3, PLXNB1, PMEPA1, PMFBP1, PNCK, PNKD, PNKP, PODNL1, POFUT3, POGLUT3, POLD4, POLN, POLR1F, POLR3H, POP4, POR, POTED, POTEJ, POU2F3, POU3F2, POU5F2, POU6F1, PPARGC1B, PPFIA3, PPFIBP2, PPIL6, PPM1J, PPP1R37, PPP1R3F, PPP1R3G, PPP1R9A, PPP2R2B, PPP2R2C, PRDM12, PRDM15, PRDM8, PRELID3A, PRG2, PRG4, PRH1, PRICKLE1, PRIMPOL, PRKCB, PRKCG, PRKD1, PRKG1, PRKG2, PRKX, PROB1, PROM2, PRR14, PRR5, PRR7, PRRT3, PRRX2, PRSS56, PRUNE2, PRX, PSEN2, PSG11, PSG3, PSG5, PSG6, PSG9, PSPN, PSRC1, PSTPIP2, PTCH2, PTDSS2, PTGER4, PTGES3L, PTHLH, PTK7, PTOV1, PTPN18, PTPN9, PTPRD, PTPRO, PTRH1, PUF60, PXMP2, PXN, PXYLP1, PYGO1, PYGO2, QDPR, QRICH2, R3HCC1, R3HDM4, RAB24, RAB32, RAB36, RAB3IP, RAB40B, RAB4B, RABEP2, RAC3, RAD54B, RAD9A, RAD9B, RALGPS1, RAPGEF1, RARRES2, RASA4B, RASEF, RASGRP3, RASSF2, RASSF5, RAVER1, RBKS, RBM19, RBM20, RBPMS, RBPMS2, RDH16, RECK, RECQL4, REEP1, REM2, RFLNB, RFNG, RFX1, RGCC, RGS14, RGS17, RGS3, RHBDF2, RHBDL1, RHBDL2, RHBDL3, RHEBL1, RILPL1, RIMBP3, RIMBP3B, RIMKLA, RIMS4, RIN3, RIOX1, RIPOR3, RITA1, RNASEH2A, RND3, RNF157, RNF185, RNF2, RNF24, RNFT2, RNPEPL1, ROBO3, ROM1, RORA, RORB, RPH3AL, RPL39L, RPP14, RPP25L, RPS28, RPS6KA2, RPS6KA4, RPS6KA5, RRS1, RTKN2, RTN4R, RTP3, RUMY2, RUNX1T1, RUNX2, RUNX3, RXFP1, RYR1, RYR2, S100A14, S100A2, S1PR2, SACK1D, SACK1F, SAE1, SAMD10, SAMD13, SAMSN1, SAP30, SARDH, SARM1, SARS2, SATB1, SAXO4, SBF1, SBNO2, SCAMP4, SCAMP5, SCARF2, SCART1, SCN8A, SCNN1D, SCRIB, SDC1, SDC3, SDCBP2, SDF2L1, SDHAF2, SDSL, SEC11C, SEC13, SEC24D, SEC31B, SEC61A2, SECTM1, SEL1L3, SELENBP1, SELENOO, SEMA3A, SEMA3D, SEMA3G, SEMA6A, SEMA6B, SEMA6C, SENP8, SERINC5, SERP1, SERPINB7, SERPINC1, SERTAD1, SESN2, SESN3, SFI1, SFXN4, SFXN5, SGIP1, SGK2, SH2B2, SH2D3C, SH2D5, SH3BGR, SH3BP5L, SH3PXD2B, SH3RF2, SH3RF3, SH3TC1, SH3TC2, SHC3, SHC4, SHE, SHISA2, SHOX2, SHPK, SHROOM1, SIGLEC10, SIK1, SIK3, SIL1, SIPA1L2, SIRT5, SIRT6, SIVA1, SIX2, SIX4, SIX5, SKIC2, SKOR1, SLC10A4, SLC12A3, SLC12A5, SLC16A13, SLC17A5, SLC17A7, SLC1A1, SLC22A1, SLC22A23, SLC22A5, SLC25A10, SLC25A19, SLC25A21, SLC25A25, SLC25A33, SLC26A11, SLC27A2, SLC27A4, SLC29A2, SLC29A3, SLC2A4, SLC2A5, SLC34A2, SLC35A4, SLC35E4, SLC39A11, SLC39A13, SLC39A4, SLC3A1, SLC45A3, SLC45A4, SLC49A3, SLC4A11, SLC51B, SLC5A10, SLC5A12, SLC66A1, SLC6A17, SLC6A19, SLC6A7, SLC71A1, SLC75A1, SLC7A11, SLC7A8, SLC9A3, SLC9A5, SLCO1B3, SLCO3A1, SLIT2, SLITRK1, SLITRK5, SMAD6, SMAGP, SMC1B, SMIM47, SMIM7, SMPDL3A, SMUG1, SMYD5, SNAPC1, SNAPC2, SNCG, SNED1, SNORC, SNX18, SNX22, SOBP, SOCS1, SOCS2, SOCS6, SORBS3, SORCS1, SORL1, SOX11, SOX12, SOX4, SOX6, SOX7, SP140L, SP6, SP7, SP9, SPACA6, SPATA1, SPATA24, SPATA25, SPATA2L, SPATA6, SPATS2L, SPDEF, SPEF2, SPEG, SPHK2, SPINDOC, SPINK5, SPOUT1, SPRED1, SPRY2, SPRYD4, SPSB2, SPTBN4, SPTBN5, SQLE, SREBF1, SRF, SRM, SRRM3, SS18L1, SSC4D, SSC5D, ST3GAL1, ST3GAL2, ST3GAL3, ST6GAL1, ST6GALNAC4, ST7L, ST8SIA6, STAG1, STARD10, STARD4, STARD6, STARD8, STARD9, STAT4, STIMATE, STK11, STK35, STMN2, STOX1, STRA6, STRC, STX5, STXBP5, STXBP6, SUFU, SUGCT, SULF1, SULT2B1, SUMO3, SUOX, SUSD1, SUV39H1, SVOP, SYCE2, SYN1, SYNGAP1, SYNGR1, SYNM, SYNPO2L, SYNRG, SYT11, SYT15, SYT15B, SYTL2, SYTL3, TACC2, TACR1, TADA2A, TAF15, TAF1C, TAF3, TAF4, TALDO1, TAP2, TARBP2, TAS1R3, TAS2R4, TBC1D10A, TBC1D17, TBC1D19, TBC1D2B, TBC1D3C, TBC1D3D, TBC1D3E, TBC1D3L, TBC1D9, TBKBP1, TBR1, TCEAL3, TCEAL4, TCF20, TCF7, TCHP, TCP11, TDRD10, TDRD3, TEAD3, TEDC2, TENM2, TENT5B, TENT5C, TEPSIN, TERT, TEX19, TEX55, TFAP2E, TFEB, TGFA, TGFB2, TGFB3, TGM1, THADA, THAP10, THAP3, THAP8, THBS4, THOP1, THRB, THTPA, TIAM2, TIGD3, TIGD6, TIMP1, TJP1, TJP2, TJP3, TK2, TKFC, TLCD1, TLCD3B, TLE2, TLE3, TLR3, TLX3, TM4SF4, TM6SF1, TM7SF2, TM9SF1, TMC6, TMC7, TMC8, TMEM102, TMEM109, TMEM132B, TMEM151A, TMEM160, TMEM170A, TMEM170B, TMEM175, TMEM177, TMEM178A, TMEM192, TMEM200B, TMEM219, TMEM225B, TMEM266, TMEM269, TMEM38A, TMEM51, TMEM53, TMEM59L, TMEM79, TMEM8B, TMEM92, TMEM97, TMOD2, TMPRSS11D, TMPRSS7, TMPRSS9, TMT1A, TMUB1, TNC, TNFRSF14, TNFRSF1B, TNFSF12, TNFSF14, TNFSF15, TNK2, TNNT2, TNRC6C, TNS2, TNXB, TOGARAM2, TOLLIP, TOM1, TOM1L2, TOP6BL, TOX3, TPCN2, TPPP3, TPRN, TRABD, TRADD, TRANK1, TRAPPC14, TRAPPC6A, TRDMT1, TRIB3, TRIM16, TRIM2, TRIM3, TRIM46, TRIM6, TRIM62, TRIM7, TRMT2A, TRMT2B, TRMT61A, TRPM2, TRPM3, TRPV1, TRPV2, TRPV3, TSACC, TSGA10, TSNARE1, TSPAN1, TSPAN10, TSPAN14, TSPAN18, TSPAN4, TSPAN8, TSPAN9, TSPYL4, TSSC4, TST, TTC23L, TTLL1, TTLL6, TTLL7, TTN, TUBB2A, TUBB2B, TUBB4A, TUBGCP5, TWIST2, TXNDC12, TXNL4B, TYSND1, TYW1B, TZMP1, UBE2Q2, UBE2S, UBIAD1, UBTD1, UCK1, UCKL1, UCN, UFSP1, ULBP3, UNC45B, UNC5B, UNC5CL, UPK1B, UQCC3, USF3, USP18, USP38, USP45, USP46, UST, VAMP1, VARS1, VASH2, VAV1, VCAN, VEGFB, VIPR1, VIPR2, VIT, VKORC1, VPS33B, VPS51, VPS54, VPS9D1, VRK2, VSIR, VWA1, VWF, WDR31, WDR37, WDR4, WDR72, WDR86, WDR88, WDR97, WFS1, WIZ, WNK4, WNT11, WNT2B, WNT4, WNT7B, WTIP, WWC3, XAGE2, XDH, XYLB, XYLT2, YJEFN3, YPEL4, YTHDC1, ZBTB18, ZBTB42, ZBTB46, ZBTB7B, ZBTB7C, ZC3H10, ZC3H11A, ZC3H3, ZDHHC11, ZDHHC14, ZFAND2A, ZFAND2B, ZFAND4, ZFAND5, ZFP36, ZFP41, ZFP69, ZFPM1, ZFR2, ZFYVE26, ZG16B, ZIC5, ZKSCAN5, ZNF114, ZNF16, ZNF18, ZNF184, ZNF212, ZNF213, ZNF219, ZNF221, ZNF222, ZNF250, ZNF275, ZNF296, ZNF30, ZNF316, ZNF32, ZNF322, ZNF335, ZNF341, ZNF362, ZNF365, ZNF395, ZNF428, ZNF429, ZNF438, ZNF440, ZNF442, ZNF444, ZNF467, ZNF469, ZNF48, ZNF488, ZNF513, ZNF517, ZNF524, ZNF556, ZNF571, ZNF574, ZNF580, ZNF581, ZNF613, ZNF614, ZNF618, ZNF628, ZNF668, ZNF672, ZNF695, ZNF71, ZNF716, ZNF724, ZNF736, ZNF737, ZNF74, ZNF76, ZNF768, ZNF772, ZNF773, ZNF777, ZNF787, ZNF792, ZNF81, ZNF816, ZNF821, ZNF831, ZNF846, ZNF862, ZNF892, ZNF99, ZNRD2, ZNRF3, ZP3, ZSCAN12, ZSCAN22, ZSCAN26, ZSCAN31, ZSWIM3, ZSWIM4, ZSWIM5, ZXDA
